Paper: PMC11563914
Gene lists read by software from the paper's tables and supplementary files (Rummagene). Names were converted to human gene symbols, whatever the organism studied; row order is not kept.

Column: v1.xml-Table_2-Gene
Genes (14): COL5A1, ANGPT2, CCL2, ADM, TMEM59L, ADAMTS9, CADM3, LITAF, ITGA2, ADAM19, ZFP36, NFKBIZ, EMILIN2, F3
